Source: Rummagene, which extracts columns of genes from supplementary tables. Genes are given as human symbols even where the study used another organism, and not in the table's order.

Genes (2144): A2M, AAAS, AACS, AARS1, AARS2, AATF, ABAT, ABCA10, ABCA3, ABCA6, ABCA8, ABCA9, ABCB8, ABCC10, ABHD11, ABHD12, ABHD13, ABHD17A, ABHD17C, ABLIM3, ABR, ABTB2, ABTB3, ACACA, ACAD10, ACAD11, ACADVL, ACAP3, ACAT2, ACIN1, ACOT7, ACP6, ACSL4, ACTN4, ACTR1B, ACTR5, ACVR2A, ACY1, ADA2, ADAM8, ADAMTS2, ADAMTS9, ADAMTSL1, ADARB1, ADD2, ADD3, ADGRG1, ADH1B, ADH5, ADISSP, ADPRS, ADRM1, ADSL, AFAP1L1, AGAP2, AGAP3, AGBL5, AGFG2, AGRN, AGTR1, AHCY, AHDC1, AHNAK, AHNAK2, AIFM1, AKAP6, AKAP8L, AKR7A2, ALAS1, ALDH16A1, ALG1, ALPK2, ALX4, ALYREF, AMDHD2, ANAPC15, ANAPC2, ANGPT1, ANK3, ANKRD52, ANKRD54, ANKRD9, ANO8, ANPEP, ANTKMT, ANTXR1, ANXA11, ANXA2, AOPEP, AP1B1, AP1M1, AP1S1, AP2A1, AP4B1, AP4M1, AP5Z1, APCDD1L, APEH, APLF, APOBEC3C, APOD, APRT, ARB2A, ARC, ARF4, ARHGAP22, ARHGAP33, ARHGDIA, ARHGEF1, ARHGEF10L, ARHGEF4, ARID1A, ARID4A, ARID5B, ARL14EP, ARL15, ARL2, ARL5B, ARL6IP4, ARLN, ARMC6, ARMCX3, ARNT2, ARPC1A, ARPC1B, ARRB1, ARRB2, ARRDC1, ASAH1, ASL, ASPSCR1, ATAD3B, ATG16L2, ATG2A, ATIC, ATOSA, ATOX1, ATP2A2, ATP2B4, ATP5F1B, ATP5F1D, ATP5MC1, ATP5MC2, ATP5MF, ATP6AP2, ATP6V0E2, ATP8A1, ATP8B3, ATP8B4, ATPAF2, ATRIP, AUP1, AURKAIP1, AXL, AZI2, B3GALT2, B3GAT3, BAALC, BABAM1, BAIAP2, BANF1, BAZ2A, BBLN, BCAR1, BCAT2, BCL2L1, BCL2L12, BCL7C, BCLAF3, BCR, BCS1L, BDKRB1, BET1, BICC1, BIN1, BIRC3, BMP6, BMPER, BNIP3L, BORCS7, BPHL, BRAT1, BRF1, BRMS1, BTBD2, BTBD6, C11orf68, C11orf87, C12orf56, C18orf32, C1GALT1C1, C1QBP, C1S, C1orf115, C1orf198, C1orf35, C21orf58, C3, C4orf33, C5orf22, C6orf141, CA12, CABIN1, CACNA1A, CACNB1, CACNB3, CAD, CALM3, CAMK1, CAMK1G, CAMKK1, CAMTA2, CANT1, CAPG, CAPN1, CAPN10, CAPN15, CAPN5, CAPNS1, CARD10, CARD19, CARM1, CARS1, CARS2, CASD1, CAVIN3, CBR3, CCAR2, CCDC12, CCDC122, CCDC124, CCDC126, CCDC136, CCDC144A, CCDC170, CCDC22, CCDC28B, CCDC51, CCDC57, CCDC61, CCDC68, CCDC71L, CCDC74B, CCDC85B, CCDC86, CCDC9, CCL2, CCL7, CCL8, CCM2, CCN4, CCND2, CCNG2, CCPG1, CCT3, CCT7, CD22, CD2BP2, CD302, CD320, CD36, CD46, CDC20, CDC25B, CDC37, CDC42EP4, CDC50B, CDCP1, CDH11, CDH24, CDH4, CDK10, CDK15, CDK4, CDK5, CDKN2A, CDKN2D, CDR2L, CDT1, CEMIP, CENPB, CENPT, CEP164, CEP170B, CEP250, CEP85, CFAP210, CFAP69, CFH, CFL1, CFLAR, CHD4, CHI3L1, CHIC2, CHKB, CHLSN, CHMP1A, CHMP1B, CHMP6, CHN1, CHRNE, CHST11, CHSY3, CHTF18, CIAO3, CIART, CIB1, CIC, CIITA, CIT, CITED2, CKAP5, CKB, CLASRP, CLBA1, CLDN11, CLDND1, CLK2, CLN5, CLN6, CLPB, CLPP, CLTB, CLUH, CMKLR1, CMTR1, CNDP2, CNIH3, CNTN3, CNTNAP1, CNTRL, CNTROB, COG4, COL11A1, COL13A1, COL14A1, COL19A1, COL4A6, COL7A1, COLGALT1, COLGALT2, COMMD4, COMMD7, COPRS, COPS6, COQ10B, COQ4, CORO1B, CORO2B, CORO6, COX15, COX5B, COX7A1, COX8A, CPEB1, CPM, CPNE2, CPNE7, CPSF1, CPSF4, CPTP, CRABP2, CREG1, CRIP2, CRLF1, CROCC, CRYL1, CS, CSGALNACT1, CSGALNACT2, CSMD2, CSNK1G2, CSNK1G3, CSPG4, CSTB, CSTF2, CTBP1, CTHRC1, CTSO, CTU2, CUL4B, CUL9, CXCL1, CXCL2, CXCL3, CXCL6, CXCL8, CXXC1, CYB5R2, CYBRD1, CYC1, CYP19A1, CYP1B1, CYP24A1, CYP2U1, CYP7B1, CYSTM1, DAAM1, DAGLA, DALRD3, DAPK1, DAPK2, DAZAP1, DBF4B, DBN1, DBNDD1, DCAF11, DCAF15, DCC, DCPS, DCTN1, DCTN3, DCXR, DDAH1, DDB2, DDIT4L, DDT, DDX11, DDX23, DDX39A, DDX39B, DDX41, DDX54, DENND3, DENND4B, DGCR6L, DGKQ, DGKZ, DGLUCY, DHFR, DHPS, DHRS11, DHRS3, DHRS4, DHTKD1, DHX34, DIAPH1, DIO2, DIPK1A, DIRAS1, DIXDC1, DKK2, DLG4, DLX1, DMAP1, DNAJB14, DNAJB9, DNAJC11, DNAJC17, DNAJC25, DNLZ, DNM2, DNMT1, DNMT3B, DNPEP, DNPH1, DNTTIP1, DOCK10, DOCK2, DOCK3, DOCK9, DOHH, DOK6, DOP1B, DOT1L, DPCD, DPP9, DPT, DPY19L2, DPY19L4, DRAM1, DRAM2, DRAP1, DRP2, DSE, DSEL, DST, DSTN, DTD1, DTWD1, DTYMK, DUS1L, DUS2, DUS3L, DUSP18, DUSP4, DVL1, DYNC1H1, DYNC2I2, E2F7, E4F1, EBNA1BP2, EBP, ECHDC3, ECI2, EDARADD, EDC4, EDN1, EDNRB, EEF1D, EEF2K, EEF2KMT, EFEMP1, EFNB2, EFR3B, EFTUD2, EGFL6, EGLN2, EGR2, EGR3, EHBP1, EHBP1L1, EHD1, EHD4, EIF2AK3, EIF2B4, EIF3B, EIF3I, EIF4EBP1, EIF4G1, EIF5A, EIF5AL1, EIF6, EIPR1, ELAC2, ELF1, ELL2, ELMOD2, ELN, ELOVL1, ELP6, EMB, EML2, EMP3, ENPP2, ENTPD3, ENTPD6, ENTR1, ENTREP3, EOGT, EPHA2, EPHB2, EPN1, EPOR, EPS8L2, ERAL1, ERAP2, ERC1, ERCC1, EREG, ERF, ERLEC1, ERO1B, ERP44, ESAM, ESPL1, ESRRA, ESYT1, ESYT3, ETFB, ETFRF1, ETHE1, EVI5L, EXOSC10, EXOSC2, EXOSC5, EZR, F2RL1, FAAP20, FABP3, FADS2, FAH, FAM110B, FAM120AOS, FAM131A, FAM135A, FAM171B, FAM174A, FAM174C, FAM219A, FAM3C, FAM43A, FAM89A, FAM8A1, FANCE, FANCG, FAP, FASN, FASTKD4, FAT4, FBF1, FBL, FBLN5, FBXL15, FBXL19, FBXL6, FBXO32, FBXO46, FBXW5, FCRLB, FCSK, FDPS, FDXR, FERMT1, FES, FEZ2, FGD1, FGD4, FGF1, FGF10, FGF2, FGF5, FGF7, FHIP2A, FHOD1, FIBIN, FIBP, FKBP4, FKBP5, FLAD1, FLCN, FLI1, FLII, FLNA, FLNB, FLNC, FLYWCH1, FMN1, FMNL3, FMO2, FMO3, FMO4, FMOD, FN3KRP, FNBP1L, FNDC1, FNDC3B, FOXC1, FOXF1, FOXM1, FOXO1, FOXO3, FOXRED1, FRMD4A, FRMD5, FRS2, FSCN1, FSD1, FSTL1, FTSJ3, FUS, FXYD5, FZD7, FZR1, G0S2, GABARAPL1, GABRE, GABRQ, GADD45GIP1, GAK, GALC, GALE, GALK1, GALM, GALNT1, GALNT10, GALNT12, GALNT5, GALNT6, GAMT, GAS1, GAS2L1, GASK1B, GATAD2A, GATB, GBF1, GCH1, GCN1, GCNT4, GDF11, GDPD3, GET3, GFER, GFUS, GGA1, GINM1, GIPC1, GIT1, GJA1, GLDC, GLDN, GLI1, GLOD4, GLS, GLYCTK, GMPPA, GNAI1, GNAI2, GNB3, GNPDA2, GOLGA8A, GOLT1B, GOPC, GOT1, GOT2, GPAA1, GPATCH4, GPC1, GPC3, GPC4, GPCPD1, GPER1, GPHN, GPM6B, GPR137B, GPR173, GPRIN1, GPS1, GPSM1, GPX1, GPX7, GRAMD2B, GRB14, GREM1, GRIA1, GRIA3, GRP, GSS, GTF2IRD1, GTF3C1, GTF3C5, GTPBP2, GTPBP3, GTSE1, GUK1, GUSB, H1-0, H2AC6, H2AX, HACL2, HAGHL, HAPLN3, HARS1, HAUS4, HAUS5, HAX1, HBP1, HCFC1, HDAC1, HDAC10, HDDC3, HDGFL2, HECA, HECTD3, HECTD4, HELZ2, HEMK1, HERC2, HGS, HHIP, HIC1, HIF1A, HINFP, HINT2, HIP1, HIP1R, HIPK3, HIRIP3, HK1, HMBS, HMCES, HMG20B, HMGA1, HMGXB3, HMOX2, HNRNPF, HOMER2, HOMER3, HOXB3, HOXB5, HOXB6, HOXB7, HOXB8, HOXB9, HOXC10, HOXC11, HOXC9, HOXD10, HOXD11, HOXD9, HPCAL1, HRAS, HS1BP3, HSD17B10, HSD17B11, HSD17B12, HSD3B7, HSPA2, HSPBP1, HTT, HUWE1, ID2, IDH3B, IER2, IER5L, IFFO1, IFI27, IFI27L1, IFI44, IFNGR1, IFRD1, IFRD2, IFT172, IFT81, IGF2BP1, IGF2R, IGHMBP2, IGSF10, IKBKE, IL13RA1, IL15, IL17RC, IL17RE, IL18R1, IL1B, IL1R1, IL1RAP, IL6, IL6ST, IL7, IL7R, ILF3, ILK, ILKAP, IMP4, IMPDH1, INCENP, INF2, INHBB, INO80E, INPP5E, INSC, INSIG2, INSYN2B, INTS1, INTS11, IPMK, IPO13, IPO9, IQGAP3, IRAK1, IRS2, IRX1, ISG15, ITGA1, ITGA10, ITGA2, ITGA3, ITGA6, ITGA8, ITGAV, ITGB8, ITM2B, ITPA, ITPKA, ITPR3, JAM2, JAZF1, JCAD, JCHAIN, JKAMP, JMJD7, JOSD2, JPT1, JRK, JUN, KATNB1, KCNE3, KCNIP3, KCNJ2, KCNK6, KCNMA1, KCNMB4, KCNQ5, KCTD17, KCTD20, KCTD9, KDM7A, KHDRBS3, KHSRP, KIF21A, KIF22, KIF7, KIFC2, KIFC3, KITLG, KLF16, KLF5, KLF6, KLF7, KLF9, KLHDC1, KLHDC4, KLHDC8B, KLHL17, KLHL24, KLHL28, KLHL7, KMT2B, KMT2D, KMT5A, KRABD5, KRCC1, KRI1, KRT19, KY, KYAT1, KYNU, LACC1, LAMA5, LAMC3, LAMP2, LAMTOR1, LARGE1, LARP1, LARP6, LARS2, LAS1L, LATS2, LAYN, LCA5, LEP, LEPR, LEPROT, LETM1, LGALS1, LHFPL6, LIG1, LIG3, LIMD1, LIMK1, LIMK2, LMAN2L, LMBRD1, LMCD1, LMF2, LMNA, LMNB2, LONP1, LOX, LPAR6, LPCAT2, LPCAT4, LPIN3, LRCH4, LRP4, LRP8, LRRC14, LRRC45, LRRN3, LRSAM1, LRWD1, LSAMP, LSM10, LSM4, LSM7, LSS, LTK, LUM, LVRN, LY6K, LY75, LYN, LYPLA2, LYSMD3, LZTS2, MACF1, MAD2L2, MADD, MALL, MALT1, MAMDC4, MAMSTR, MAN2C1, MAP1A, MAP1B, MAP1LC3B, MAP2K2, MAP3K11, MAP3K14, MAP3K6, MAP3K8, MAP4, MAP4K2, MAP7D1, MAPK12, MAPK3, MAPKAPK3, MAPKBP1, MARCKS, MASP1, MAST2, MATCAP1, MATCAP2, MAZ, MBD3, MBNL2, MBOAT7, MCM5, MCM7, MCRS1, MDN1, MEA1, MEAK7, MED16, MED22, MED24, MEDAG, MEGF6, MEPCE, METRN, METTL17, METTL22, METTL26, METTL27, MFAP3, MFAP5, MFF, MFSD12, MFSD2B, MICAL1, MICALL1, MICALL2, MICOS13, MICU3, MID1IP1, MID2, MIEN1, MIF, MIIP, MINK1, MKI67, MKNK2, MKS1, MKX, MLPH, MLST8, MME, MMP17, MMRN2, MMS19, MON1A, MORF4L1, MOSPD2, MOV10, MPP1, MPP2, MPST, MRGPRF, MRI1, MRM1, MRM3, MRPL11, MRPL12, MRPL14, MRPL20, MRPL21, MRPL23, MRPL24, MRPL27, MRPL28, MRPL37, MRPL38, MRPL4, MRPL41, MRPL52, MRPL54, MRPL55, MRPL58, MRPS11, MRPS12, MRPS16, MRPS18A, MRPS2, MRPS21, MRPS25, MRPS26, MRPS34, MSC, MSMO1, MSN, MSRA, MSTO1, MT-ND5, MT1E, MT1M, MT1X, MT2A, MTA2, MTCL2, MTG2, MTHFD1, MTMR11, MTMR14, MTOR, MTUS2, MTX1, MUS81, MUTYH, MVB12A, MVD, MVK, MVP, MXD3, MYBPH, MYEF2, MYG1, MYH15, MYO18A, MYO19, MYO9B, MZT2B, NAA10, NAALADL2, NAB2, NABP2, NACC1, NAGS, NAMPT, NAT10, NAV2, NAXE, NBEAL2, NCAM1, NCAPD2, NCAPH2, NCLN, NCR3LG1, NCS1, NDFIP2, NDOR1, NDP, NDUFAF3, NDUFAF8, NDUFB10, NDUFB11, NDUFB7, NDUFB8, NDUFB9, NDUFS2, NDUFS3, NDUFS6, NDUFS7, NDUFS8, NDUFV1, NECAB3, NECTIN1, NEDD8, NEDD9, NEGR1, NEK7, NELFB, NELFCD, NES, NEU3, NEURL1B, NEURL4, NEXN, NF2, NFATC2IP, NFE2L2, NFE2L3, NFIL3, NFKBIA, NFS1, NFYB, NGEF, NGFR, NHEJ1, NHERF1, NHERF2, NHP2, NHSL2, NHSL3, NIBAN1, NICOL1, NID1, NIN, NIPAL2, NLE1, NLRC5, NME1, NME2, NME3, NME6, NOC2L, NOL12, NOL6, NOP10, NOP2, NOP56, NOP9, NOSIP, NOTCH1, NOX4, NPAS2, NPM3, NPRL2, NPRL3, NQO2, NR1D1, NR2F6, NR4A2, NR4A3, NRCAM, NRG2, NRGN, NSD2, NSDHL, NT5C, NT5DC2, NT5DC3, NTHL1, NTMT1, NTSR1, NUAK1, NUBP1, NUBP2, NUDC, NUDCD3, NUDT1, NUDT16L1, NUP62, NUP93, NUTF2, OAS3, OCIAD2, ODC1, ODF2, OGDH, OGFOD2, OGFR, OLFM2, ORMDL1, ORMDL2, OSBP2, OSBPL5, OSBPL6, OSBPL7, OSGEP, OSR1, OSTC, OTUB1, OTUD1, OXLD1, P2RX7, P4HA1, PABPN1, PACSIN3, PAF1, PAFAH1B3, PAG1, PAGR1, PAK1, PAK4, PALM2AKAP2, PAM, PAM16, PAMR1, PAN2, PAPPA, PARD3B, PARP1, PARP10, PARP8, PARVA, PARVB, PAWR, PAXX, PCBP4, PCCB, PCDHB2, PCDHGC5, PCGF1, PCLAF, PCMTD1, PCNT, PCNX2, PCSK1, PCSK7, PCYT2, PDAP1, PDCD11, PDE10A, PDE4B, PDE4D, PDE7B, PDF, PDGFD, PDK4, PDLIM1, PDZD2, PECR, PEG10, PEMT, PENK, PER3, PES1, PEX5L, PF4V1, PFAS, PFDN1, PFDN2, PFKM, PFN1, PGAP2, PGF, PGRMC1, PGRMC2, PHB1, PHB2, PHF10, PHF19, PHKA1, PHKG2, PHLDA2, PHOSPHO2, PHRF1, PI4KA, PIDD1, PIEZO1, PIF1, PIK3R2, PIM3, PIMREG, PIN1, PITPNM1, PITPNM2, PITRM1, PITX1, PITX2, PKD1, PKM, PKN1, PKP1, PLA2R1, PLAAT3, PLAT, PLAU, PLCB3, PLCD1, PLCG1, PLCL1, PLEC, PLEK2, PLEKHA1, PLEKHF1, PLEKHG3, PLEKHG4, PLEKHG4B, PLEKHG5, PLEKHH2, PLEKHH3, PLEKHJ1, PLIN3, PLK1, PLK3, PLN, PLOD2, PLP2, PLSCR1, PLSCR4, PLXNA2, PLXNA3, PLXNB3, PLXNC1, PMEPA1, PMF1, PMM1, PMP22, PMVK, PNKP, PNMA8A, PNPLA6, PNPO, PNRC1, POC1A, PODXL, POLD1, POLD2, POLDIP2, POLE, POLE4, POLG, POLM, POLR1A, POLR1C, POLR2A, POLR2F, POLR2I, POLR2L, POLR3A, POLR3H, POLRMT, POM121, PON2, POP7, POPDC1, POR, POSTN, PPARG, PPARGC1A, PPDPF, PPIA, PPIH, PPIP5K1, PPM1F, PPM1G, PPP1CA, PPP1R12C, PPP1R14B, PPP1R15A, PPP1R16A, PPP1R2, PPP1R26, PPP1R2B, PPP1R35, PPP1R37, PPP1R3C, PPP1R9B, PPP2R1A, PPP2R2B, PPP2R5D, PPP4C, PPP6R1, PQBP1, PRDM1, PRDM2, PRDM8, PREB, PRELID1, PREX1, PRICKLE4, PRKCD, PRKCH, PRKDC, PRMT1, PRMT5, PRMT7, PROSER3, PRPF19, PRPF3, PRPF31, PRPF40B, PRPF8, PRR14, PRR7, PRRG1, PRSS3, PRXL2B, PSG4, PSG5, PSMA6, PSMB3, PSMB6, PSMC3, PSMC4, PSMC5, PSMD2, PSMD3, PSMD4, PSMD8, PSMD9, PSME2, PSMG3, PSMG4, PSRC1, PTBP1, PTCD1, PTCHD4, PTGER1, PTGES2, PTGFRN, PTGS1, PTGS2, PTHLH, PTMS, PTPA, PTPN18, PTPRD, PTPRF, PTPRM, PTPRQ, PTTG1, PUF60, PUS1, PWP2, PXMP2, PXN, PYGB, QDPR, QPRT, QTMAN, QTRT1, R3HCC1, RAB11FIP2, RAB18, RAB27B, RAB33B, RAB40C, RAB5A, RAB5IF, RAB8A, RAB9A, RABGAP1, RABL6, RAC2, RAD1, RAD23A, RAD51D, RAD54L2, RADX, RAI14, RALY, RAPGEF3, RAPH1, RASA2, RASGRF2, RASL11B, RASSF8, RAVER1, RB1CC1, RBM10, RBM14, RBM19, RBM38, RBM42, RBMS1, RCBTB2, RCC1, RCC1L, RCCD1, RCL1, RDH10, RDH5, RECK, RECQL4, REEP4, RELL1, RELT, REX1BD, REXO1, RFX8, RFXANK, RGCC, RHBDF2, RHOBTB3, RHOC, RHOT2, RIC8A, RIN1, RIPOR1, RMDN2, RMND5B, RNASE4, RNASEH2A, RNASEH2C, RNF11, RNF126, RNF128, RNF13, RNF141, RNF144B, RNF170, RNF181, RNF187, RNF19B, RNF213, RNF26, RNF40, RNH1, RNPEPL1, ROBO2, ROBO3, ROBO4, ROGDI, RPL35, RPL8, RPS10, RPS15, RPS15A, RPS17, RPS19BP1, RPS2, RPS21, RPS6KA4, RPS6KB2, RPS7, RPSA, RPSA2, RPTOR, RPUSD1, RPUSD3, RRP1, RSPO3, RTKN, RTL5, RUBCN, RUBCNL, RUNX1, RUVBL1, RUVBL2, RXFP1, RYBP, S100A3, S100A4, S100A6, SAC3D1, SAMD1, SAMD5, SAMTOR, SAP130, SAPCD2, SARAF, SARS2, SART1, SATB1, SBF1, SC5D, SCAMP5, SCAND1, SCARA3, SCD5, SCFD2, SCG5, SCN1B, SCN2A, SCN9A, SCRIB, SDC1, SEC14L2, SEC16B, SEC62, SELENOF, SELENOH, SELENOO, SELENOW, SEMA4B, SEMA4F, SEMA7A, SERAC1, SERINC1, SERINC2, SERPINB4, SERPINB6, SERPINB7, SERPINB9, SERPINE2, SF3B2, SF3B3, SFI1, SFRP2, SFXN3, SFXN5, SGCD, SGCE, SGMS2, SGTA, SH2D5, SH3BGRL, SH3BGRL2, SH3BGRL3, SH3BP5L, SH3GLB2, SH3RF2, SH3TC2, SHB, SHC3, SHKBP1, SHMT1, SHPK, SIGMAR1, SIK1, SIPA1, SIPA1L2, SIRT6, SIRT7, SIVA1, SIX1, SKIL, SLC12A9, SLC14A1, SLC16A6, SLC16A7, SLC17A9, SLC19A2, SLC1A3, SLC25A1, SLC25A22, SLC25A35, SLC25A39, SLC25A5, SLC29A1, SLC2A10, SLC2A13, SLC2A4RG, SLC30A4, SLC30A7, SLC35A3, SLC35E4, SLC35F5, SLC35G2, SLC37A2, SLC37A4, SLC38A4, SLC38A9, SLC39A10, SLC39A3, SLC39A6, SLC39A8, SLC3A2, SLC40A1, SLC46A3, SLC4A2, SLC4A5, SLC4A8, SLC5A6, SLC71A1, SLC75A1, SLC7A1, SLIT2, SLIT3, SLX4, SMARCA4, SMARCB1, SMARCD1, SMARCD2, SMDT1, SMG5, SMIM29, SMIM43, SMPD4, SMPDL3A, SMTN, SMYD5, SNAPC1, SNAPC2, SNAPC4, SNCG, SND1, SNF8, SNPH, SNRNP200, SNRNP25, SNRNP35, SNRNP70, SNRPA, SNRPB, SNRPD2, SNTA1, SNX18, SNX21, SNX8, SNX9, SOCS1, SOCS2, SOCS5, SOD2, SORL1, SOWAHC, SOX11, SOX12, SOX13, SOX4, SP9, SPAG5, SPATA20, SPC24, SPEF2, SPEG, SPG7, SPINT2, SPON1, SPON2, SPRED3, SPRY1, SPRYD4, SPSB1, SPTBN1, SRCAP, SREBF1, SRRT, SSBP4, SSPN, SSRP1, SST, ST3GAL5, ST8SIA5, STARD9, STAT1, STC2, STEAP2, STEAP3, STIP1, STK10, STK11, STK11IP, STK17B, STK25, STK38L, STK40, STMN2, STMN3, STOML2, STPG1, STS, STUB1, STX10, STX1A, STX1B, STX4, STXBP2, SULF1, SULF2, SUOX, SUPT6H, SURF2, SVEP1, SWAP70, SWI5, SYMPK, SYNE2, SYT12, SYT7, SZT2, TAB2, TACC2, TACC3, TACO1, TADA3, TAF10, TAF13, TAF1C, TAF6L, TAGLN2, TANK, TARBP2, TARS2, TBC1D1, TBC1D10B, TBC1D2, TBC1D8, TBC1D8B, TBCB, TBCD, TBCEL, TBCK, TBL3, TBX3, TCEAL9, TCF21, TCF3, TCF7, TCF7L2, TCHP, TCIM, TCIRG1, TCOF1, TCTA, TDG, TEAD4, TEC, TECPR1, TECR, TEF, TELO2, TENM2, TENM3, TENM4, TFAP4, TFB1M, TGFBR1, TGM2, THAP2, THBD, THBS1, THBS2, THEM6, THEMIS2, THOC3, THOC6, THOP1, THRB, TIMM13, TIMM17B, TIMM22, TIMM44, TIMM50, TIMP4, TIPARP, TIPE1, TJP2, TK1, TKT, TLN2, TLR6, TLR9, TM2D1, TM4SF20, TMC7, TMCC2, TMCO4, TMCO6, TMED5, TMEM101, TMEM106B, TMEM120A, TMEM123, TMEM132B, TMEM167A, TMEM167B, TMEM168, TMEM17, TMEM201, TMEM205, TMEM220, TMEM237, TMEM256, TMEM35B, TMEM45A, TMEM47, TMEM51, TMEM59, TMEM65, TMEM80, TMEM98, TMSB10, TMTC1, TMTC2, TMUB1, TMX3, TNFRSF11B, TNFRSF21, TNFRSF25, TNFSF11, TNK2, TNNT1, TNRC6C, TOMM34, TOMM40L, TOMM5, TOP1MT, TOP3B, TOP6BL, TOR3A, TOR4A, TOX2, TP53I13, TPCN2, TPGS1, TPPP3, TRABD, TRADD, TRAF2, TRAM1, TRAP1, TRAPPC1, TRAPPC2L, TRAPPC5, TRERF1, TRHDE, TRIM11, TRIM14, TRIM21, TRIM25, TRIM28, TRIM3, TRIM41, TRIM45, TRIM46, TRIM7, TRIO, TRIOBP, TRIP6, TRIQK, TRIR, TRMT1, TRMT61A, TRNAU1AP, TRNP1, TROAP, TRPV2, TRRAP, TRUB2, TSC22D4, TSHZ2, TSPAN11, TSPAN17, TSPO, TSR3, TTC39C, TTLL12, TTLL4, TUBA1B, TUBA1C, TUBA4A, TUBB3, TUBB4B, TUBG2, TUBGCP2, TUBGCP6, TUFM, TVP23B, TWF2, TWSG1, TXNRD2, TYK2, TYRO3, U2AF2, UAP1L1, UBA1, UBA5, UBALD2, UBAP2, UBB, UBC, UBE2B, UBE2C, UBE2D1, UBE2M, UBE2O, UBE2S, UBE2W, UBQLN4, UBR4, UBXN11, UCHL1, UCKL1, UFD1, ULK3, UNC13B, UQCC2, UQCC3, UQCRC1, UQCRHL, UROD, USF1, USF2, USP21, USP5, USP53, USP54, UTP23, VAT1, VAT1L, VAV2, VGLL3, VPS16, VPS25, VPS33B, VSTM4, WASL, WDR1, WDR18, WDR4, WDR54, WDR55, WDR62, WDR74, WDR81, WDR90, WDR91, WFDC1, WNK4, WNT5A, WNT7B, WSB1, WSCD1, WWP2, XKR8, XPO6, XRCC1, XYLT1, XYLT2, YAF2, YARS1, YDJC, YIPF4, YJU2B, ZBTB1, ZBTB10, ZBTB17, ZBTB44, ZBTB6, ZBTB7B, ZC3H12A, ZC3HC1, ZDBF2, ZDHHC12, ZDHHC16, ZDHHC8, ZFAND2B, ZFAND5, ZFYVE16, ZFYVE19, ZFYVE26, ZGPAT, ZMAT3, ZMIZ2, ZMYM2, ZMYM3, ZMYND8, ZNF117, ZNF12, ZNF136, ZNF14, ZNF181, ZNF185, ZNF205, ZNF25, ZNF276, ZNF281, ZNF335, ZNF441, ZNF496, ZNF511, ZNF536, ZNF564, ZNF566, ZNF567, ZNF598, ZNF627, ZNF672, ZNF692, ZNF703, ZNF74, ZNF768, ZNF787, ZNF791, ZNF792, ZNF90, ZNRF2, ZXDA, ZZEF1
Column: 13578_2022_754_MOESM4_ESM.xlsx-Fibroblasts-Gene_name; 13578_2022_754_MOESM7_ESM.xlsx-common_RNA-Seq_tissues-FCLs_3
Caption: A total number of 20–**4**  Additional file 4. Differentially expressed genes. The file contains the list of differentially expressed genes from the comparison between patients and control individuals for each cell line (LCLs, FCLs, iPSC-derived neurons). The gene name is provided, along with the fold change (FC), the logFC, the log counts per million (CPM), the F-value provided by the statistical test, the P-value, the false discovery rate (FDR) and the absolute logFC (abslogFC)

Paper: PMC8917697 (part 1 of 3)
